Paper: PMC10909889
Gene lists read by software from the paper's tables and supplementary files (Rummagene). Names were converted to human gene symbols, whatever the organism studied; row order is not kept.

Column: main.nxml-Table_1-Names
Genes (55): ACOT2, ACSBG2, ADH5, AKR1D1, AMPD1, AMPD3, APOB, AQP4, ARL3, ASPH, C5, C9, CBR4, CHMP1B, EFEMP1, EPHX2, ERLIN2, FGB, FGG, FKBP9, GALK1, GSN, HABP4, HPX, KRT19, KRT78, MAP3K7CL, ME3, MIF, MRPL32, MRPL45, MRPS18A, NME3, PABPC1, PLIN1, PLXDC2, PRSS12, PSMD5, PSPH, RPIA, RRM2B, SCPEP1, SERPINH1, SH3KBP1, SLC37A4, SNX9, SPARC, SPECC1L, STK26, SUCLG2, SVEP1, THAP4, TNNC1, TPPP3, ZYX
